Paper: PMC12432923
Gene lists read by software from the paper's tables and supplementary files (Rummagene). Names were converted to human gene symbols, whatever the organism studied; row order is not kept.

Column: jgo-16-04-1635.nxml-Table_2-Gene_symbol
Genes (39): CERK, GLA, FAAH, NAAA, CERS5, ELOVL6, GBA1, B4GALT6, SPTLC3, GBA2, UGCG, SGMS1, SPTLC1, HNRNPA1, FAAH2, CERS2, DEGS1, SAMD8, SPHK2, ACER3, SPTLC2, ACTB, SPHK1, ASAH1, CERKL, SMPD4, CERS3, CERS1, SGPL1, SGPP2, CERS4, CERS6, ACER2, SMPDL3B, SGMS2, ASAH2, SMPD1, SMPD2, SMPDL3A
